Gene lists read by software from the paper's tables and supplementary files (Rummagene). Names were converted to human gene symbols, whatever the organism studied; row order is not kept.

Genes (77): MEMO1, PIWIL4, TAP1, ABCD2, SPAG11A, ANXA5, SPAG9, MRPS7, CXCL8, DIPK2B, CPNE3, ZFAT, LXN, VAT1L, USP49, ZNF689, CD109, SRP54, LSM14A, SYNGR2, ANXA2, AGL, CRIP2, ISYNA1, SZRD1, SLC7A5, CAPS, CPNE6, CIAO1, PHF3, DECR1, TAB2, GADL1, S100A10, WAPL, AFG2B, OR1M1, NAA38, HIPK3, RAN, VPS13D, CDKN2AIP, TAS1R1, FTH1, NOL3, HADHB, C18orf63, UBE2H, GPATCH8, IFI27L1, GRM6, TNRC6B, STIL, CAPNS1, LRRC75B, MUC13, FTL, ITFG1, VAMP3, RPS29, ITGB7, LGALS3, SYBU, DCDC2, PSMD9, CYP2A7, RBBP9, BID, ZC3H6, PTTG1IP2, ANKRD36B, INHBB, DICER1, SMCHD1, FANCG, TBX5, VTA1
Column: bg5c00231_si_002.xlsx-Tram_Up_1_5_FC-Gene_Symbol

Genes (129): PHF20, SENP5, STX4, SPATS2, S100A16, FIS1, ARHGAP17, XRN1, SPEF2, SEPTIN1, POLR1C, ASB3, GBF1, HNRNPD, CYP3A4, ERAP1, MAGEB16, ALDH1B1, CDC123, NIM1K, DHFR, PHEX, NAA20, INPP5F, SPEGNB, SLC2A9, SDF2L1, ZNF468, FGF7, RPL7, CCDC102A, PXN, CKS2, PLCG2, NOAZFP, ZNF20, CIB1, NUP37, DHX38, PCDHGA7, RP9, FILIP1L, MYO18A, DDX56, ZNF512, NBPF3, MED16, RAB4A, CCDC70, MRPL21, SYN2, BAZ1B, MAK16, C8orf58, TTC23, KCNMB2, ERC1, AP1M2, SPTLC3, TRMT1, SH2D4A, NHSL1, DLG1, KCNN3, ADAM19, TIAM2, EGR4, CCSER1, RAB6A, STARD6, SEC11A, TESK1, EPM2A, CD53, LRRK2, PTPRZ1, CNTRL, HROB, SATB2, ZNF48, COL4A4, DCTN2, PLEKHM1, BAG3, POLE3, PLEKHF1, RGN, DBP, DDX52, USP15, RNF181, TPH2, CYP24A1, MNS1, SLC4A3, TSPAN14, NOLC1, TBC1D9, KIF2A, PCDHGB4, PPP3CB, EARS2, KASH5, NRXN2, DYNAP, CC2D1A, SNPH, ANKRD26, MLF2, SMAD4, DDX55, TMBIM4, INTS7, ARL13A, OPTN, SLC25A47, ZIM3, SCRIB, IDH3B, HBM, RAB39B, SRGAP3, UTP25, ANK3, WWTR1, PIK3CA, LMNB2, HEG1, POU1F1
Column: bg5c00231_si_002.xlsx-Tram_Down_0_68_FC-Gene_Symbol

Genes (484): GINM1, RAN, LRRC75B, ADD3, DCDC2, SLIRP, HADHA, HTRA1, OTUD7B, SPAG11A, STARD6, ABCA8, PTTG1IP2, PTPRD, MACROH2A1, LCE3C, ARHGAP23, TERB1, PIK3CA, U2SURP, ASTN2, RGMA, LRRC31, UCK2, CA1, APOL1, CCDC25, GADL1, RNF181, RNPS1, AP1S2, CBX6, CLDN18, NUBPL, EPRS1, EIF2AK4, NAA38, NXF3, CTDSPL2, KRTAP10-3, DCTN2, PRRT1B, PABIR1, THNSL2, LRRC9, NOAZFP, EFCAB7, TMEM130, CPNE3, TMEM181, TEP1, CAV1, IFI27L1, MSH6, IRS1, LRWD1, MRGBP, ATOH1, BHMT2, GBF1, SLC25A12, DTHD1, PLCG2, OPA1, DZIP3, PDE7B, CPNE6, ATP2C1, TMEM198, PDCD4, SLC52A1, ZFAT, SATB2, ANGPTL1, WEE2, KDM5C, NLRX1, SPEGNB, TRA2A, SKI, SMARCA2, USP8, NEU4, FAM50A, FAM81A, KCTD17, NDST4, DIDO1, BNIP2, MS4A2, SFXN5, EARS2, CITED2, LMO1, TUBB6, TACC3, MBIP, NCF4, KCNQ1, PABPC1L, AFG2B, LRP1, HEG1, DOCK11, CANX, S100A10, DIPK2A, NAGK, ARHGEF18, DCUN1D2, ISOC1, GNL1, PIWIL4, AIMP2, UBE3A, SOAT2, AKR1A1, CAPNS1, RPS15, TMEM209, ITGA8, CXCL8, MTX1, RRBP1, DYNC1I2, CARD11, PHKA1, SPAG9, MIOS, UBALD1, HK1, KIF20B, MRPS7, AARS1, MMP16, STIL, POF1B, PMFBP1, POU4F1, PELP1, TCEAL2, TAOK2, OR4S1, IL24, CDH23, IK, LRRC7, MIEF1, RCL1, SCRT1, POLR2I, EIF3A, ENTPD4, ASCL5, DUS3L, HNRNPR, CYP2C9, PRPF40A, ZNF165, USP39, GAS7, TICRR, CEP192, GRHL3, PSMB4, VPS8, INTS2, NECAP1, NR4A3, SMCO3, ECH1, SLC22A5, SEZ6, WDR91, CMIP, CYP24A1, FBXW11, SYBU, TPD52, CRIP2, GAPVD1, NID2, ERG, ZNF48, SYNJ2, MNS1, LSM14A, EPM2A, PSD, IGBP1, VAT1, HIC1, ARMC2, SASH1, SWI5, SH3GLB1, RBM17, COQ10B, PTGES3L-AARSD1, CCDC102A, CAMSAP1, ATMIN, CDYL, DESI2, PPM1L, GRAMD1B, MVP, UBXN11, GTF3C5, DNAH8, VIPAS39, MBNL1, TSLIG3A, KLC4, TIMM23, CTNNB1, GDPD3, CATSPER1, STYXL2, SLC5A3, SLC22A11, LTB4R2, BEND3, MCAM, LIAS, ACOX1, PIK3R6, NDUFV1, SACK1A, DNA2, CDC7, HADHB, AKAP10, GSN, DHX29, ARHGAP33, DLG1, LIMS2, DDX55, AKAP9, UNC13C, POLR1A, MROH6, TPH2, CD2BP2, SPATS2L, ALDH3A2, BTN2A1, TNRC6B, OSBPL2, MARF1, MICAL2, SERPINI1, CUL1, ANXA4, VAT1L, NGFR, MSRA, MSN, SEPTIN6, PDE6C, L1TD1, IKBKG, LARS1, GIMAP1, CYP4B1, SLC1A7, LRP1B, TSLIG3B, MAML2, CPNE7, LAMTOR2, TBX5, MACF1, PFKL, ZNF175, CAPS, DIPK2B, ACAA2, GIPC3, ZNF675, EDEM3, RPS6KA2, SCYL1, WDR48, NUP93, MECP2, PNPLA6, MBD3L4, HLA-DPB1, TTYH3, CEP95, ZC4H2, PCK2, IFI35, LXN, UBR2, MROH5, PPP3CB, ZSCAN5A, RBM45, PHF3, COL17A1, APPBP2, ACTC1, EPDR1, XPO1, ISYNA1, RAB4A, GFRA4, CACNA2D4, GPATCH8, VN1R5, CCZ1B, MAGEA12, RIN1, FANCG, BACE1, PITPNA, EHMT2, RAET1L, DYNLRB2, RTKN2, PHF6, TSPAN9, SIRT7, FILIP1L, NR1H2, NXPE1, SUDS3, ITGB7, TKT, KCNH2, SLC4A9, FDPS, UBA3, TNFAIP8, KATNAL2, EIF3D, CDKN2AIP, SLC7A5, ALAS2, C9orf153, AMER1, APBB2, WDR25, OR14I1, PITPNB, ARFIP1, SETDB1, MIS18A, KLHL34, BRD4, HIPK3, BRIP1, ZC3H6, FRY, TOP6BL, ATP5MF, KHDC4, ENPEP, DDX56, TDRD9, WDR13, LRRTM2, PACSIN1, INO80, USP3, SRGAP3, ANKRD36B, BTBD8, TSHZ1, CYP2A7, ABCF3, PHF7, ADAMTS12, MPZL3, MUC13, PHLPP2, MPHOSPH8, PSRC1, SLC41A3, SNPH, CDCA7L, ABCA2, GOLGA2, KRT5, LMOD3, GALM, ANK2, CCDC178, UROD, PSKH1, NR2C2AP, AGL, SAMHD1, NHERF2, PALM2AKAP2, C12orf57, ZNF689, IP6K1, NOL8, SNX31, DECR1, MSI2, AGO3, AKR7A2, YARS2, DBN1, MEP1A, USP49, MYBL1, POLB, C18orf63, KCNG3, VAMP3, BID, C1orf198, CD300C, INHBB, ATG4B, FRMPD1, TAS2R42, DNAJB14, SHROOM4, PTRHD1, NSF, DORIP1, RPS29, CAPN2, TLR8, CHD6, NXNL1, TAS1R1, VAV3, CYP11B1, EIF6, VPS13D, ELOA, SZRD1, HACE1, SYNPO2, DPP3, BAZ2A, CACNA1A, SCPEP1, TM4SF4, MISO1, PPP1R35, PRM2, METAP2, BPNT1, PITX3, ZSCAN2, ANK3, PSMD9, TAB2, ANO9, TTC23, ENO2, NF2, SPACA5, RAP2A, PRDX5, GRM6, ABCD2, ACTR2, MYO15A, SRP54, SAPCD2, PAX6, VTA1, FAM246C, ERICH3, ME2, INPPL1, IFNL4, ZNF20, ZNF451, ITGA6, TBCC, PDCL2, ANXA5, TOP2A
Column: bg5c00231_si_002.xlsx-Vemu_Up_1_5_FC-Gene_Symbol

Genes (538): ARGLU1, CTCFL, PLEKHF1, KCNQ4, VAV1, GLTPD2, SET, ITPK1, TMCC1, TNXB, MAK16, ANAPC1, ARHGAP6, PHF5A, OXA1L, PADI2, ZNF334, SH3BGRL, RPL23, PPID, SMIM24, GON4L, DBT, MID2, KCNMB2, DNAAF5, TREX1, ZNF66, VPS4A, ERLIN1, MYT1L, REV3L, RPL27, UTP25, SF3B6, OR5M8, TPX2, GPSM2, DCAF10, REV1, ZNF235, SEPTIN5, YRDC, RPA3, PTGER2, MAD1L1, HMOX2, RBM43, PCDHGB4, CRIM1, DHX40, RBPJL, MBNL1, NT5DC4, ARL6, KRTAP20-2, CTSC, FRYL, MOCS2, EXOC3, TOPAZ1, PTGIR, LRRK2, DYNLL1, MRPS11, NLRP2, EMILIN1, ITGB5, XRCC1, OR9G1, PARP9, ZNG1E, SPIRE2, NOL10, PRKACA, TSNARE1, CASP4, ATP10D, KSR2, ASPRV1, TRIM36, NOLC1, CORO1C, PDS5B, RAB3A, PPP6R3, TUBA4A, TBCD, ADAMTSL3, MAPK4, PITHD1, ZC3H13, BCS1L, MLF2, GEN1, CD53, INF2, UAP1L1, SEC11A, C16orf89, ACSM4, EFCAB6, CPNE3, RACGAP1, B4GALT4, PXK, GOLM1, PCMTD2, ARFGAP2, ARHGEF1, SPIRE1, EGR4, CYP3A4, COLEC12, ZNG1F, RCAN2, SSX5, CIB1, COBLL1, EPOP, PTGS1, MIS18BP1, RALGAPA1, DRAP1, BAG3, ZNF516, ACTL7A, ZNF236, CELSR3, PRKN, FXR1, SLC6A9, WDR45, SAMM50, NAA10, MICOS10, KANSL3, ALPL, FKBP1B, PPIA, RD3, CASKIN1, TIMCC, REC114, PDE8A, AP1M2, PRSS1, SRSF2, LTBP4, IGFBP6, FSTL3, TMEM132E, FIGNL1, MTFR1L, PER2, DOCK9, EIF5B, DCD, BUB1, CNMD, SYNGR1, RPLP0, PJA2, NMD3, PIN1, DOK7, AIF1L, GTSF1, CDC123, CYP11A1, SLC1A2, CCAR2, ZNF512, C11orf68, KCNJ18, NUDT13, MOCOS, LASP1, ANO6, CPLANE1, DPM2, CNBP, HROB, ZNF581, PCLO, PBK, ARHGAP17, XPNPEP1, FEM1B, CROCC, SNRPG, RANBP1, BPTF, ATOX1, CHORDC1, TUBGCP5, METTL4, SLC67A1, DPYSL5, TMEM131L, RIMKLB, H3C1, CSNK1E, IPMK, MRPL21, PI4KB, IWS1, LYPLA1, CALHM5, CEP44, TRPV6, ZBED4, ANGPT2, CIMAP1A, MAPRE2, SORT1, SMAD4, PCID2, SDF2L1, NBPF3, NUDCD2, HSF1, PDZD4, CSNK1A1, LEPR, ISCU, DHX38, MAZ, GRB2, ASH1L, TRAPPC5, NRXN2, COL11A1, WDR83OS, DRC5, CNN3, CMYA5, SH3RF2, MDN1, ELP4, NCOR2, ZNF777, VPS51, SETBP1, BGN, MEPCE, CLPB, CREB5, CEP250, KBTBD4, ZNF665, RHOBTB1, METTL25, SLC25A30, ANK3, KPNA5, NHERF2, IGFN1, HDGFL3, GSTK1, HERC2, SHROOM2, STX4, NHSL1, MATN3, CEP350, CCDC40, FTCD, RAB32, RAD17, CNNM3, SEPTIN10, APOH, TRPC3, GTF2E1, CREBBP, PRMT2IP, CC2D1A, C8orf58, TRABD2A, DHCR7, USP15, PLXNB3, UBL4A, ZNF407, KDM2B, PCBP1, PCDHGA7, HUNK, PPIP5K2, ROBO1, SHCBP1L, COQ4, SF1, DSG2, PPIH, PTMS, KIAA0586, RGN, NAGS, TET2, MARVELD3, AMD1, HPCAL1, RPL36A, KLHL38, EZH2, CD37, SP1, ABL1, RIPK3, FAM194C, CHIA, EARS2, FGF7, MEGF6, ADGB, UBE2D3, HPSE, POLE3, ZIM3, ZBTB40, TPM2, CALM2, AP1M1, PDCL, RIN3, FAT1, LIX1L, CRYAA, SLC2A9, KDM8, C2CD2, EFHC2, PPIF, NUP160, ELFN1, SLC1A3, TMEM231, SLC35D2, MRNIP, ALDH1B1, CDC6, OR1M1, USP13, EXOSC2, BCL9L, AP3M1, ZNF143, LRRC37A2, CXXC4, FLT3, COL23A1, UBE2E1, TIAM2, PFKM, PPP1CB, ZNF783, CNGB3, NACA, SACK1D, AKIP1, PTPRE, LRP2, SYN2, LAMA5, SCOC, RGL4, HBM, TAP1, UBR4, RRP36, MFAP1, URGCP, TMEM63B, DMAC2L, SNTB2, GNAT1, RPL10, NR4A1, PCF11, TOP3A, PLA2R1, SETD6, PNMA8B, NLN, FSIP2, CCDC74A, PELP1, ZNF468, ADGRD2, TRMT1, SUPT4H1, C22orf15, SLC24A3, GLUD2, SPP2, CIRBP, MISFA, GULP1, ASB3, WDR41, BTNL8, MICOS10-NBL1, RNF220, TNS1, F13A1, WDR11, IMPG2, PTGES2, OGT, TBC1D9, BANK1, DPY30, FAM234A, WDFY1, POLR2F, CALCRL, GTPBP8, SETD1B, PAGE5, KBTBD7, PDSS2, IQCM, WWTR1, DEF8, TAF15, HIPK1, KCNN3, SLC25A47, BAG2, RPL22, ZNF608, DCAF12L2, SRRM2, MAP4K4, MAPRE1, OBSCN, ARAP1, ECSIT, GCC2, PTGES3, ZNF445, CCSER1, USP6NL, DEK, RNF26, FNBP1L, WDR91, HNRNPD, TMSB4X, HMBS, SEPTIN1, BTRC, REL, ADPRHL1, PCNX1, CAMLG, PHF12, ALPK3, MT1G, BAZ1B, NANOS3, KCNG2, TSPAN14, THBS2, RAN, ABHD12, SEC24A, PXN, CYLC1, SLC1A6, TNIP1, DDX52, POLR2D, PPEF2, C3, SMC5, POLR2L, MYO18A, GLRX, TPT1, ZNF232, GABARAPL2, ANKRD26, CD200, SPATA31D1, FAM110C, CARNMT1, PNMA6A, SLIRP, IST1, RPL7, CDK2AP2, TANGO2, XRN1, SUB1, ZBTB26, ACTMAP, PRR27, LSM4, SCIN, CACNA2D3, KIF21A, ADARB1, TGIF2, RUSF1, IL11RA, BBIP1, PAGR1, PPCS, RORC, CRYBB1, LZTS1, SUMO1, TRIR, TAF6L, C6orf136, SERPINC1, CYTIP, AIMP1, CDK1, MAP3K8, EEIG1, SNRPB, PLXNB2, PHLPP1, RXRA, CLIP4, VASN, OPTN, ZC3H4, GRIK1, RET, TRAK1, SLC4A3, SYNE1, FUBP3
Column: bg5c00231_si_002.xlsx-Vemu_Down_0_68_FC-Gene_Symbol

Genes (601): PSMB9, KRT1, C1orf174, TBC1D26, JMJD1C, CCDC70, FKBP15, GGT7, TYW5, GEN1, R3HCC1L, SSBP3, PICALM, COA6, TWF2, USP19, SOCS3, PLCL1, SHQ1, RAB37, H2BC15, PALM2AKAP2, PTMA, APOL1, TTC21B, IGFN1, CHRNA5, NIPAL3, CCDC194, RELL2, KRT81, TOM1, ZNF71, GALT, OSBPL3, IFRD2, YTHDC1, AKT3, ARHGEF26, TOR3A, ADIPOR2, MOCOS, ATP10B, ZRSR2, NBEA, VIPAS39, CKB, SUCO, CAMKK2, RAB25, KLHL26, MAN2C1, ZAR1L, TRPM4, ABHD11, TRIM47, MED23, RTL1, ZNF236, FAHD1, IMPA1, USP12, CDH17, CCN1, KANSL3, DCTPP1, THBS2, HAS2, CTNND1, COL6A6, GTF2I, GPRIN1, TCEAL5, IQCJ-SCHIP1, PKNOX1, ATP23, RPS24, SPACA6, GALNT6, CLIP1, CTNNB1, RPS27A, KDM3B, RPS19, DNAH2, BTF3, RPS29, ADAM8, ART4, POLH, CILP, BTBD16, NKAP, ROBO1, BRD4, REEP5, CENPVL2, HSD17B12, SLC7A5, TTC9B, POU5F1, ZNF14, PRR9, CS, NUP153, DNMT3A, MRPL39, ZNF852, CYP4B1, HNRNPC, LARP1, DHX57, TMEM130, RPL23, ZNF644, WDR91, PSTPIP1, BCKDK, HNRNPU, FAM78A, HCAR1, PKP1, ACAD9, STK31, HPF1, GTF2IRD2B, KCNQ4, ZNF33B, DEDD2, PLEKHM2, CWF19L2, MYPN, UQCR11, SLC12A2, COG7, RUBCN, HAUS4, SH2D3C, PPCS, PTCH2, PIWIL2, ZIC3, KCTD1, KCNMA1, RD3, TRIR, DCAF12L2, BPNT1, MYEF2, GCLC, RAB26, SATB1, MIPEP, HEPH, PLIN4, NRIP3, CASQ1, RPS21, RAB19, TEX36, DPY30, RBM3, TAP1, C15orf61, OLIG2, BAP1, HERC4, PIGO, ELMO1, STAR, LGALS3, UCK2, PSKH1, CEP72, MIB2, ULK1, ZNF639, TSSK1B, BTN2A1, BTBD8, LMO7, DNAJB4, MVB12B, NUCKS1, CAMK2B, SYNJ2BP, DAXX, DCTN1, PCMT1, DPEP2NB, ERICH3, TRAPPC10, SCP2, IDE, TRIM37, INPP4B, PIP4K2C, RPS20, CHRNB3, ZNF551, GCC2, PPP1R15B, SP4, EIF1AY, WNK1, CD163, DAGLB, ADAMTS13, AEBP2, UBR2, RNF17, HMGA2, SOX12, MEI1, PPM1H, RPL32, ZNF143, SFXN3, CCSER1, FGD2, USP13, GON4L, MRPS15, H1-3, GRIA2, CPB1, DOCK5, PARP9, DNAH14, CFAP97, IFT81, DOCK1, ALG2, RPL29, RPL38, ITGA3, ERH, TBCEL, FEZF1, ACAP1, WTAP, CCAR2, CCHCR1, NEDD8-MDP1, NUDT15, GIPC3, PODNL1, DYNC2I1, ATG2A, SHROOM2, PAGE5, BST1, TXNL4B, TDRD6, PRSS48, STK35, RPS12, FBXW2, NDE1, PPP4R2, MBNL1, IGFBP3, SELENOH, EDEM3, APBB1, SNX30, GABRR1, RAD17, XAF1, MAP2, PIN4, CPAMD8, TAGAP, SAMSN1, NPPA, ISG15, PDCD4, SEC11A, ZNF48, DENND2A, IGHMBP2, ANKEF1, POFUT4, VIT, IRF9, FBXO4, MBTPS1, SPEN, RPS6KB1, FAM53A, NCLN, DDX18, EDN1, PTPN23, NEK5, HDAC2, NAV3, CDC37L1, C4A, ZMYND11, PRRC2B, KCTD11, FUCA1, SAFB2, ITGB4, MORC3, FKBP1C, SMCHD1, AGBL3, A2M, NTNG2, MYO1E, DRC8, LONRF1, NT5DC3, ARAP3, GAS2L3, ZNF559, PYROXD2, C3orf38, PRKAR2A, FLCN, FILIP1L, C6orf136, MAP2K7, FZD1, ZDBF2, KCNJ16, TBC1D20, DSCAML1, HDDC2, SPATA16, GRN, TSPAN14, MYH7, DIRAS3, HSPB1, TLX3, CFAP69, ME2, LGALS1, FASTKD5, PIP4P2, PEX5, CHD6, CA4, OR4D10, GRK5, TRRAP, RMND5A, COXFA4L2, RASA4, TAOK1, STX3, TAF15, TCP1, NRXN2, ZNF473, SPTSSA, DHX29, LMTK2, BANF1, RABGAP1, ZC3H6, HMCN1, RORB, ETNK2, C20orf144, PHF23, CSTB, SLC22A17, DHRS9, PHB2, PIK3R4, MIEF1, PCDH15, H2BW1, TMTC1, MMP13, LIMA1, MYO1C, C1orf198, KRTCAP3, HIF1A, HDGF, KDM2A, PRC1, S100A10, FBXO31, ZNF676, MCF2L, GNPAT, SEC22C, CC2D1B, MYO10, ALB, CD2BP2, SYNGR1, LHX9, PTK2, SLC6A5, THAP5, STMN1, ROBO2, MINDY4, PHPT1, ZNF564, CASKIN1, STYX, RPS15, PI4KA, SLC44A3, ZNF618, CD164L2, IP6K1, TGM7, CABS1, ZNF574, BRIX1, ZFPM2, POLD2, LRRC71, L2HGDH, UBALD1, EXOSC6, ATP2B1, SPATA31D1, DPRX, GRIPAP1, RPL37, MRPL10, FBXO8, KIAA1191, ERICH6B, TP53I3, HDGFL1, TTLL13, ITFG1, ATP5IF1, FAM76A, CCDC25, ALPK3, KLC4, GDA, ESPL1, PRAM1, HAND2, CCDC71, SI, NLRP2, AKAP6, MFSD8, PMFBP1, CD37, TTLL3, CLEC20A, AQP6, SYT6, FAS, TM4SF4, TDRD9, TMEM209, CSMD2, POLD1, NTRK1, PDZD4, CLASRP, SDC2, GPD1, PDAP1, KLHL38, H2AZ1, PKHD1, CLPX, ACOT12, ANO2, ZNF836, CORO6, ZNF451, TRMT5, SF1, FBF1, TMCC1, SFSWAP, RASSF9, ZNF646, PPP6R2, TRPC3, KIF20B, TTLL6, MPHOSPH8, PRDM2, ATP1A2, SAMD1, TAMM41, H2AX, APC, DBP, SOCS7, ALOX15, RPS10, SEC63, DDX52, TRAF2, GGACT, CYP2C9, HRNR, RBM17, TOP1, AP3M2, H2AC11, RUVBL1, SERBP1, NCK2, GSDMD, SMG1, EPS15, ZFTA, MAP7D2, EPHA7, USP38, UBA6, ACTL10, EPDR1, FTH1, ESRP2, BECN1, MICAL3, MED25, PRKCQ, OSBP2, GORASP1, TPH2, NLE1, UROS, ZNF611, ZNF469, ITGA9, PGAM4, POSTN, STX4, ENY2, AMOT, MAP3K15, SPTBN2, HMGA1, MS4A14, CAPS, HIPK1, TNFAIP2, ATG14, LEMD3, ZNF175, MYH7B, PLXNC1, SDR42E2, FN3KRP, PINK1, ME3, NOL3, KIF18B, LRRC59, HMGB2, PPP1R12B, VAT1L, GEMIN4, FERRY3, PPP4R4, ADH6, TTBK1, RRBP1, DUS3L, TACO1, SCML2, IFI44, KATNBL1, ANXA5, CLIP2, VAPA, RBL1, S100A11, RBM19, KEAP1, MRPL38, PPFIA3, CDADC1, WDR45, ANAPC2, CUL1, SLC16A8, TBC1D12, ATP11B, THSD7B, CD40, MTHFR, IGBP1, ABCC8, ZNF28, BNC1, HDGFL2, ADNP
Column: bg5c00231_si_003.xlsx-Tram_Up_1_5_FC-Gene_Symbol

Genes (449): TRMT5, ZFTA, PPP6R2, HPF1, CCDC70, PACS1, MIEF1, THAP5, ESPL1, MYO1C, FAS, ARAP3, GAS2L3, RABGAP1, ANKRD27, MAN2C1, MIB2, PTCH2, CCDC71, APC, STAG3, TYW5, CFAP74, OSBPL3, KLHL26, TRA2A, ME3, POLD2, CAPN2, DDR1, LIMA1, MICAL2, MBNL1, MCF2L, RPL32, CAMKK2, ZNF236, BNC1, TEX36, HDGFL1, PARN, RPS24, KDM3B, LHX5, OTOGL, EPS15, CC2D1B, ANXA5, BPNT1, SYNRG, RPS15, TCP1, CLASRP, DPEP2NB, ABHD11, MOCOS, SLC6A5, LSM14A, S100A10, PYROXD2, FLCN, IPO7, A2M, GRIPAP1, CHRNA5, CORO7-PAM16, PSD3, TBCEL, NEK5, JMJD1C, SPATA31D1, CNP, C15orf61, FIZ1, TTLL6, CD163, MYO1E, PTK2, RBM3, BCKDK, AQP6, ROBO2, CFL2, PAQR4, SPATA16, OR4D10, PKHD1, C3orf38, PGAM4, GALNT6, SPR, TAF2, APOE, DNMT3A, CAPNS1, PPP6R1, LHX9, MLH3, CYP2C9, ZNF14, ATP10B, PSTPIP1, UBXN8, ZNF143, STYX, SATB1, ZNF836, TRRAP, CAPN12, CCAR2, NCLN, SDR42E2, FN3KRP, TXNL4B, H2BW1, KCTD1, SPHK1, ZNF48, TBC1D26, MED25, HDAC1, BRIX1, DHRS9, TRIM47, MIA2, ZNF469, ERICH6B, TMEM130, RUVBL1, EEF1A2, C2orf80, H1-3, ISYNA1, PLCL1, ZDBF2, FBF1, TMEM209, TCP11L2, NOBOX, VAT1L, GSDMD, OR52E6, HMGA2, HAS2, SEC22A, DENND5A, MINDY4, COL6A6, MFSD8, RGL2, EXOSC6, PRKACA, SMG1, GGA1, MOV10, PRRC2B, DEDD2, NAV3, CASKIN1, NT5DC3, SCAF8, LONRF1, DUS3L, INF2, SSBP3, FTH1, HRNR, POLH, ATP11B, IRF9, EEA1, PBDC1, IGHMBP2, FBXO8, NEDD8-MDP1, ARHGAP18, RPL29, KRT12, ZNF551, H2AX, NOTCH2, FUCA1, CYRIB, TDRD5, ABCC8, CILP, PAK4, SAFB2, TMPO, INPP4B, NFX1, PDCD4, PRAM1, SHQ1, COL22A1, RPS12, GGT7, MLH1, ZBED1, RRBP1, ETNK2, CDK2AP1, KIF20B, SCRIB, DNAH3, ZNF639, SYT6, BANF1, PEX5, KLHL38, RUBCN, FBLN1, NRIP3, CFAP69, TRMT13, PTPN23, ANO2, DPRX, GEMIN4, GRN, NBEA, PTPN11, PI4KA, CPAMD8, HNRNPU, NTRK1, JUP, ANAPC2, IFRD2, ULK1, TAOK1, GDA, SLC44A3, CLIP2, SPATA22, TTF1, TAP1, R3HCC1L, SOCS3, TCEAL5, SUCO, DHX57, FAM76A, RBM17, SNX30, ISG15, DSTYK, MYEF2, LMTK2, CLEC20A, SOX6, BRD4, PAK1, NIPAL3, PPCS, MMP13, TTBK1, PLIN4, CASQ1, OR6B3, RPS11, ZNF451, ESRP2, NRXN2, ITGB4, ST3GAL3, MRPL38, C1orf198, SP4, YTHDC1, GIPC3, BTN2A1, CTNND1, NUP153, NCK2, DYNC2I1, SLC12A2, RNF13, HK1, GATAD2B, POFUT4, RPL23, DAXX, STK35, RMND5A, KLC4, MDH1, KRI1, OCIAD1, TBCA, PPM1H, UROS, LARP1, WASHC4, ZFPM2, CDC37L1, TOM1, RPS6KB1, RPS29, FZD1, EXOSC10, CD40, FAM53A, CSMD2, CAMK2B, ADH6, BST1, PPP4R2, FBXO4, SMCHD1, MPHOSPH8, LRTM3, PMFBP1, GNPAT, DCDC2, ATG14, HERC4, LEMD3, SLC16A8, XAF1, WTAP, DDX52, IGBP1, ERICH3, ZC3H6, GRIA2, SLC7A5, SFSWAP, HDAC2, ATP5IF1, EPDR1, TRPM4, MVP, DNAH2, RTL1, UCK2, KEAP1, HIF1A, ITFG1, LCA5L, GMPR2, SPEN, MIS18A, GRAMD1C, ADAM8, SULT1A4, TBC1D20, ZNF564, UBA6, UGT8, PARP10, PRDM9, VPS52, PIN4, CCDC25, PKNOX1, ZMYND11, DCAF12L2, ATF1, ANXA2, HDGFL2, COMMD1, ROBO1, UGT1A3, MRPL39, TPST1, GORASP1, KCNMA1, MYO10, FAHD1, WDR59, DESI2, ALG2, RICTOR, CFAP97, HERC5, CA4, HNRNPC, LRRC71, PRRT1B, ACAD9, TRIM37, ALOX15, KIAA1191, ZNF559, NKAP, ATP23, PLXNC1, KDM1A, CKB, GOT1L1, FBXO31, PRKCQ, STX3, ZRSR2, SPTBN2, NIPSNAP2, BABAM1, DDX18, UQCR11, VIPAS39, TOP1, SOX12, MYPN, SIRT7, TM4SF4, PHB2, RAB3GAP2, FAM78A, ZNF676, CD164L2, ZNF33B, EDN1, IQCJ-SCHIP1, CLN6, TPH2, HDDC2, CCSER1, IGF2BP1, TLX3, ADAMTS13, APOL1, L2HGDH, TTC9B, ZNF175, RBM19, HOXD9, NOP14, ZNF618, ZNF852, CUL1, AKT3, PRAMEF33, ADORA2A, GTF2I, GCLC, MAP3K7, P3H3, DCTN1, TWF2, PIP4P2, EDEM3, EIF4A3, NPPA, TTLL3, DNAJB4, BTBD8, IKBKG, EIF1AY
Column: bg5c00231_si_003.xlsx-Vemu_Up_1_5_FC-Gene_Symbol

Genes (340): HNRNPD, TRIP12, TRMT6, IST1, SLC14A2, HBM, DBT, ANGPTL1, MISP, GABPA, IBTK, KRABD2, PMPCB, TYMS, ASAH1, ABL2, DCUN1D1, GSPT1, PSMA8, CORO1C, NELFB, CDK1, SEPTIN8, TGFBR1, PKD1L1, KCNAB3, ASH1L, SPATA20, VPS4A, UTP4, FAM194C, GABRA5, PEX19, JAKMIP2, KLHDC8A, ATP5F1B, RAD9B, KAT2B, MUC3A, ACOT9, CEP350, HSPA8, TRAF4, ABCG4, FAM237A, TOB2, PTK2, ANAPC1, UBE2I, PTCD2, HUNK, UBE2D3, PAM16, C2CD2, PHF20L1, TBC1D9, RBMXL3, AKT2, EEF1E1, ANKRD12, EFCAB6, TOGARAM2, SEPTIN10, TDP1, MAGEA10, TAX1BP1, TRIM63, LRRK1, REV1, LARP1B, TUBB4B, FOXG1, CYP4A11, OBP2A, ANKRD11, NAA10, ZNF814, TWF1, KCNQ2, SLC18A3, LAS1L, CYP3A4, CKS1B, FBXW2, KDM8, WHAMM, MUC1, ATP13A2, WDR70, GLYATL1, TRAPPC5, OR10S1, CHD3, ANKMY2, USP13, CSE1L, ZNF527, ADAM19, CCDC148, SMC4, CYGB, MAP3K4, PCDHB16, RNF213, SAMM50, PTGES2, MRC1, ZNF560, RRM2, DPY19L1, SPECC1L, MAK, TSLIG3B, RMND1, AMDHD1, EPHA3, PHAX, LAMA3, F12, TUBGCP5, CPLANE2, LRBA, FANCM, SCARB1, VPS51, HIRIP3, PMS2, HEATR6, DCDC1, CDK5R1, SMPD4, PCNA, SCARF2, MEMO1, EPB41, UQCC2, RPL10, RAB25, GALNT18, SEC11A, PDE7B, SLC19A1, NUP62, ECM1, SLC4A3, TSPAN14, MAGEA2, RMP64, SZT2, PIK3CB, RRP15, N4BP2L1, NCKAP5, TM2D3, CCDC74A, SALL4, ANKFN1, ANK3, IREB2, TPM2, CHST8, THOP1, MGA, MT1G, DOHH, TUSC2, FOSL1, NUP37, TAF15, ARFGEF3, NFKB2, BBS1, ZFYVE9, MAD1L1, PGAP3, FILIP1L, ZNF416, OVOL3, SLC13A4, PCID2, SLIT1, TTC14, MAGEA6, SEPHS1, SMURF2, ADGRF1, GNAI3, WDR11, SPG7, CALHM5, GPR156, TNPO3, ZNF445, BACH2, RASAL2, EZH2, GABARAPL2, PCDH12, DNAH6, COG3, C1orf105, VPS26B, DNAJB6, SDK2, TTC7A, COL8A1, GFRA1, ZNF385A, CYP8B1, MCU, UAP1, LZTFL1, ITFG1, PRSS12, C2orf92, THAP11, COQ5, CAPS, PITPNM2, SRP14, ATP12A, SSRP1, E2F4, MKI67, PLEKHG4B, COL23A1, NEO1, PSAP, PHF3, BTK, IDO2, CEP164, SH2D4A, CLIC6, LGALS13, GPATCH11, RIMS2, SOS1, SRP9, PLCB2, PIWIL4, FANCL, MANBA, TBPL2, MYO9B, DHCR7, NKRF, CKS2, CHD2, UBE2H, SPATS2L, LAMA2, HK2, HAUS2, ZNF574, SMIM10L3, IQCH, NT5C, DARS2, SH3BP4, MYH1, TMEM270, RUMY3, SENP2, ANLN, UBR4, CALU, NOL10, INPP5F, PCNX1, YJEFN3, COQ4, C2CD4C, SPAG8, NUBP2, WDR5B, UBA5, EFCAB13, HSPBP1, CAMSAP2, PARG, RAB18, USP29, ASB2, SMAD4, HEPH, SFXN3, DKKL1, TOX2, BET1, LYZ, NAV2, ICA1, SEC24A, UBE2T, BUB1, NRG1, LMX1A, MAP4K4, INMT, CDC123, UTRN, ELP4, DSCAML1, SCIN, TTC13, EPN2, SLC6A9, UBE2C, EFHB, PDE1A, NUP133, KIF3B, CNTRL, DNAJA2, RBBP9, EHMT1, PXYLP1, ODF2L, MAP3K1, COX16, CEP85L, GUCA1B, BAP1, C3orf22, TTC9C, EML2, PLXNB2, BLTP3B, PPP1R7, LYAR, WDR19, KIF6, SLC24A3, CIT, ANKH, DYNLL1, DIS3L, ETF1, CCDC88A
Column: bg5c00231_si_003.xlsx-Vemu_Down_0_68_FC-Gene_Symbol

Genes (176): PCK2, WEE2, PAK5, PTK2, BUB1, ITPKC, TKFC, AURKAIP1, ROS1, FASTKD1, SLK, PFKP, MELK, UCK2, PMVK, PHKA1, HIPK1, PKM, OBSCN, BUB1B, PNKP, CKS2, RACK1, PPIP5K2, CMPK1, PRKAR1B, LMTK2, PRKACA, MAPK1, PSKH1, IKBKG, PRKAB1, STK33, MAP4K5, STK3, ILK, DIPK2B, STK10, PRKAR1A, HIPK3, ADK, PKN2, CDK5, PIK3CA, PXK, PIP4K2C, DCLK3, PAK2, MAP3K19, WNK2, LRRK1, SEPHS1, PRKAR2A, PIP4K2A, GNE, RPS6KA3, MAP4K1, CAMK2D, VRK1, PCK1, ALPK1, STK31, NME1-NME2, PDXK, SRCIN1, MAPK4, AK7, NEK5, CHUK, PIK3R6, GKAP1, RIOK1, EIF2AK4, DIPK2A, MOK, MAPK14, MAP2K1, PIK3C3, CDK11B, NRK, PIK3R4, RPS6KA2, MAST1, PRPS2, PRKDC, BEGAIN, TSSK4, AKAP10, PBK, RET, PI4KB, MOB1B, AKAP6, NIM1K, MYLK, CAMKK2, CSNK2A1, ALPK3, SCYL2, AKAP9, TAOK2, ITPKB, CSNK2B, ITPK1, MAP3K8, CSNK1E, NAGK, IP6K1, AK1, ERBB2, STK24, BAZ1B, STKLD1, FLT3, GRK5, IKBKE, PIKFYVE, PRKCD, GASK1A, SCYL1, EIF2AK2, MAP3K6, CDC7, PACSIN1, DTYMK, GASK1B, STK4, PGK2, MUSK, OXSR1, PI4KA, MTOR, HK1, CSNK1A1, MARK2, FES, TESK1, CSNK2A2, RPS6KB2, JAK2, NME1, WNK1, HK2, GCN1, TNK1, PAK4, PGK1, MAP2K7, MAK, HKDC1, MERTK, ABL1, MAP4K4, CDC42BPA, GRK3, FASTKD3, RIPK3, PALM2AKAP2, HUNK, MAP3K20, PIK3CB, NUCKS1, WNK3, KSR2, PFKL, TNK2, NEK1, PFKM, CDK6, CDK18, BTK, LRRK2, IPMK, ROCK2, CSK, AK2
Column: bg5c00231_si_004.xlsx-IA_Identified_Kinases-Description

Paper: PMC13087801
